Gene lists read by software from the paper's tables and supplementary files (Rummagene). Names were converted to human gene symbols, whatever the organism studied; row order is not kept.

Genes (255): RGS12, RNASE1, SLC9A3, MBNL1, MMEL1, EMID1, OPN1SW, CCR4, C2, BMP8A, GALC, PDIA6, CTSG, C1QA, DGAT1, CYP4F22, ABCA2, CD200R1, PTK2B, FSTL1, CASP8, ROR2, GPR141, DPEP2, TREM1, SF3B3, PGLYRP1, SPARC, WNT11, CACNA1A, ATP1A4, MAPK9, IGSF11, CDK11B, BMPR1A, CALU, PIM3, ALPL, CCNE2, RYK, INSR, ADHFE1, S1PR3, C1QB, FFAR3, CDK12, HTRA1, GAS6, TYK2, TRPV5, CDC42BPA, GSTM2, APOA2, NEK6, GFPT1, EPHB4, TNK2, DGCR6, THRA, NECTIN3, DBH, DPP4, C1QTNF6, KLHL8, BRSK1, CLSTN1, RIPK4, OAS1, STK3, LAMC3, SIGLEC5, MLKL, FCRL6, HSPH1, B4GALT1, STK38L, FGFR4, TARS1, ERN1, PAM, PRADC1, NTSR1, GHRL, C4A, CTSC, ANKK1, P2RX6, MMRN2, ABCA1, COL5A3, RET, SIDT2, CHRNB2, KCNJ10, CD300LF, BCAT1, SLAMF6, SIGLEC7, CSNK1E, DHFR2, SLC22A1, CD320, TXNRD2, SLC7A5, CISD1, UTS2, CDKL1, ALDH7A1, PRKCA, HILPDA, GLUL, LTBR, CELA1, IFNGR1, FUCA1, CYP1B1, TBXAS1, FBN2, C4BPB, SUMF1, CPM, SFTPB, GSTM1, P2RY14, TSPO, CORIN, KLHL3, HNMT, NECTIN2, SPX, ALOX5, GDF10, PPIE, CREG1, LINGO2, PARP2, TPMT, P2RX5, ECRG4, MAN2B1, GAA, TMIGD2, CACNA1H, EFEMP2, CD274, PLA2G4B, YARS1, ATP1B1, ILK, LGR4, ADH5, SEMA4D, AGGF1, CBLN3, GZMM, ABCG2, EPHX2, OPN3, PSMB1, MPZ, TRIB3, TGM1, TKT, ITGAL, ABCA7, GPER1, KLF5, GSTM5, RIPK1, CNP, MATK, GCK, CD48, DAPK1, TXN, CTSB, CBR3, SGK1, TRPV4, ALOX15, C1QC, SELENOS, NOTCH2, PRSS22, FN1, PTGDS, ABCA13, EPDR1, VCAM1, GGPS1, AHR, VRK1, CHL1, DRAXIN, NOD2, IGSF8, ALDH2, HS3ST1, TBK1, TXK, COL24A1, TNFRSF18, HSD17B11, PARP1, PLA2G6, JUN, FBLN5, EPHA4, P2RY12, POGLUT1, BMPR2, SLC9A1, CD86, SLC12A7, CSF1R, RNASE6, NUP210, ASIC3, BTN3A3, TLR5, NCR1, PIK3R1, ANG, DERL1, RB1, CXCL8, CNGA1, CD209, MELTF, PVR, SCN8A, NDFIP1, BLK, KLHL6, MARK4, KLHL5, CLEC3B, DHODH, KDSR, OLFML2B, SIRPB1, FKBP9, EGLN2, CA2, KIR2DS4, KCNQ1, IRAK2, CELSR2, UGT2B11, CCDC3, TM2D1, SPP1, CST7, PLTP, SNRK
Column: Table7.xlsx-Sheet1-Supplementary_Table_S7_MR_estimates_for_genes_showing_nominal_associations_with_the_FinnGen_hepatic-failure_outcome; Table7.xlsx-Sheet1-Unnamed_3

Paper: PMC13812949
